Paper: PMC10549788
Source: Rummagene, which extracts columns of genes from supplementary tables. Genes are given as human symbols even where the study used another organism, and not in the table's order.

Column: toste_supplementary_tables_revised_ddad118.docx-0-Host_Gene
Caption: in this study were located within either introns or exons of known mRNA genes (**Supplementary Material, Table S1**)  Click here for additional data file
Genes (22): AKT2, ARFGAP1, ATP6V0A1, CAPN15, CMIP, COMT, COPG1, ERC2, EXOC7, F13A1, FADS1, FSHR, HAUS4, LDLR, LRWD1, MAP1B, NHERF1, PTPRJ, PYROXD2, SGIP1, TRIB2, UMPS

Column: toste_supplementary_tables_revised_ddad118.docx-4-Ensembl_gene_ID
Caption: in this study were located within either introns or exons of known mRNA genes (**Supplementary Material, Table S1**)  Click here for additional data file
Genes (127): ACAP1, ADAR, ADCY5, AHCY, AHRR, AKAP1, AKAP13, AMER2, AMN, BRI3BP, BZW1, C11orf87, CABLES1, CABP1, CAMKMT, CD151, CD180, CD5L, CERS1, CERS4, CES4A, CGRRF1, COG8, COL9A2, CTBP1, CYB5R2, DENND2C, DISC1, DRG2, DUSP28, EFR3B, EIF3L, EPHB3, EXOC8, FAIM2, FGD3, FPR1, FRRS1, FUT1, FXN, GGA3, GGCX, GIGYF2, GLT1D1, GLYCTK, GNB1L, HOMER2, HSPG2, INO80D, INSM1, KIAA1217, KLF16, KLHL26, KLHL6, LGI2, LTBP4, MAFB, MAU2, MBOAT1, MEF2D, METAP1, METTL21A, MEX3B, MIXL1, MMP15, MMP24, MXRA7, MYO1D, MYO3A, NAV1, NFASC, NPAS4, NRARP, P2RY11, PCDH1, PCDHA10, PCDHA11, PCDHA6, PLEKHG2, PRKAR1B, PRKCG, PRRT2, PSD4, PTPN9, QNG1, RAB42, RAP1A, RASD2, RASSF2, RFX2, RHOB, ROR2, RPL8, RRP7A, RWDD2B, RYR2, SEMA3F, SH3PXD2A, SLC12A6, SLC17A9, SLC25A44, SOCS6, SPPL2A, ST6GAL1, TBC1D16, TBC1D24, TMEM132A, TNS4, TOX4, TP53INP1, TRAPPC2L, TRIM11, TSPAN9, TTC9C, TXNL4B, UBALD1, UBTD1, VPS13C, WNT9A, XRCC5, XXYLT1, ZDHHC24, ZNF331, ZNF511, ZNF652, ZNF671, ZNF793

Column: toste_supplementary_tables_revised_ddad118.docx-4-Gene
Caption: in this study were located within either introns or exons of known mRNA genes (**Supplementary Material, Table S1**)  Click here for additional data file
Genes (125): ACAP1, ADAR, ADCY5, AHCY, AHRR, AKAP1, AKAP13, AMER2, AMN, BRI3BP, BZW1, CABLES1, CABP1, CAMKMT, CD151, CD180, CD5L, CERS1, CERS4, CES4A, CGRRF1, COG8, COL9A2, CTBP1, CYB5R2, DENND2C, DISC1, DRG2, DUSP28, EFR3B, EIF3L, EPHB3, EXOC8, FAIM2, FGD3, FPR1, FRRS1, FUT1, FXN, GGA3, GGCX, GIGYF2, GLT1D1, GLYCTK, GNB1L, HOMER2, HSPG2, INO80D, INSM1, KIAA1217, KLF16, KLHL26, KLHL6, LGI2, LTBP4, MAFB, MAU2, MBOAT1, MEF2D, METAP1, METTL21A, MEX3B, MIXL1, MMP15, MMP24, MXRA7, MYO1D, MYO3A, NAV1, NFASC, NPAS4, NRARP, P2RY11, PCDH1, PCDHA10, PCDHA11, PCDHA6, PLEKHG2, PRKAR1B, PRKCG, PRRT2, PSD4, PTPN9, RAB42, RAP1A, RASD2, RASSF2, RFX2, RHOB, ROR2, RPL8, RRP7A, RWDD2B, RYR2, SEMA3F, SH3PXD2A, SLC12A6, SLC17A9, SLC25A44, SOCS6, SPPL2A, ST6GAL1, TBC1D16, TBC1D24, TMEM132A, TNS4, TOX4, TP53INP1, TRAPPC2L, TRIM11, TSPAN9, TTC9C, TXNL4B, UBALD1, UBTD1, VPS13C, WNT9A, XRCC5, XXYLT1, ZDHHC24, ZNF331, ZNF511, ZNF652, ZNF671, ZNF793
